Paper: PMC3766266 (part 40 of 105)
Gene lists read by software from the paper's tables and supplementary files (Rummagene). Names were converted to human gene symbols, whatever the organism studied; row order is not kept.

Column: 1476-4598-12-70-S6.xlsx-c2_all_v3_1_symbols_7ARACNE_FAe-Unnamed_70
Genes (1351): AAK1, ABCA2, ABI2, ABL1, ACAA1, ACACA, ACADM, ACADSB, ACHE, ACKR3, ACR, ACSL4, ACSL6, ACTL6A, ACTN4, ACTR2, ACVR1, ADAM22, ADAMDEC1, ADAMTS19, ADCY7, ADGRF1, ADGRG3, ADH1B, AEBP1, AGFG2, AGXT, AHNAK2, AHR, AHRR, AIM2, AIPL1, AKR1C2, AKR1C3, AKT1S1, ALAS1, ALAS2, ALDH1A1, ALDH6A1, ALDH7A1, ALG6, ALK, AMELX, AMIGO2, AMOTL1, AMY1A, ANAPC10, ANGPT2, ANGPTL2, ANGPTL4, ANKRD22, ANKRD46, ANKS3, ANXA4, AOAH, APCDD1L, APOA1, APOE, APOL1, APOL6, APOOL, AQP1, ARAP3, ARCN1, ARHGAP29, ARHGAP4, ARHGAP5, ARHGEF12, ARHGEF18, ARIH2, ARL6IP4, ARMH3, ARPC2, ARRB1, ARSA, ASB1, ASB8, ASIP, ASNS, ATAD2, ATF2, ATF3, ATG12, ATG16L1, ATG9B, ATOSA, ATP10D, ATP11A, ATP13A3, ATP5MC1, ATP6V0D1, ATP6V1B2, ATP8B1, ATPAF2, ATR, AURKA, AVL9, B4GALT3, BAD, BAK1, BATF, BAX, BBC3, BCAP31, BCAT1, BCAT2, BCL2, BCL2L1, BCL6, BCR, BDNF, BEGAIN, BET1, BHLHE40, BIRC3, BLTP2, BMI1, BMP5, BMP6, BMP7, BNIP3, BOLA1, BPGM, BRCA1, BRD3, BSG, BSPRY, BTC, BTD, BTG2, BUB1B, C10orf88, C11orf52, C16orf96, C1D, C1S, C1orf198, C2CD2, C5orf22, C8orf76, CA12, CACNB2, CACNG5, CADM1, CALD1, CALM3, CAMK2A, CAMKK2, CAP2, CAVIN2, CBFB, CBL, CBS, CBX5, CCBE1, CCDC34, CCL20, CCL4, CCL7, CCNA1, CCNB1, CCND1, CCND2, CCND3, CCNE2, CCNG2, CCNL2, CCR1, CD1D, CD22, CD300A, CD36, CD40, CD72, CD81, CD96, CDC23, CDC25A, CDC37, CDC42, CDC50A, CDCA4, CDCP1, CDH15, CDH17, CDK1, CDK13, CDK18, CDK2AP1, CDK4, CDKN1A, CDKN2A, CDO1, CEACAM1, CEBPA, CEBPG, CENPF, CENPL, CETN1, CFH, CHAF1B, CHD9, CHGB, CHI3L1, CHKA, CHMP1A, CHST11, CHST15, CHST7, CIB1, CITED2, CKS1B, CLASP1, CLDN10, CLDN16, CLDN23, CLDN9, CLIC6, CLIP2, CMA1, CMAS, CNKSR1, CNOT3, COA3, COA4, COIL, COL13A1, COL4A1, COL4A2, COL5A1, COL6A2, COMP, CORO7, COTL1, COX5A, COX7A1, COX7A2, COXFA4, CPA2, CPLX1, CPNE1, CPQ, CPSF4, CPT1A, CPXM1, CREB3L1, CREB5, CREBZF, CRISPLD1, CRLF1, CRTAP, CRYZ, CSDE1, CSF2RA, CSNK1G3, CSPG4, CSRNP1, CST1, CST6, CTC1, CTCF, CTNNA1, CTSB, CTSC, CTSL, CTSS, CUL1, CX3CL1, CXCL12, CXCR3, CXCR4, CYB5R2, CYCS, CYP17A1, CYP39A1, CYP3A7, CYP4B1, CYP4F2, DBI, DBT, DCT, DCTD, DCUN1D3, DDB1, DDR1, DDX17, DDX21, DDX39A, DEFB123, DEPP1, DEPTOR, DGKE, DGKG, DHRS11, DHX32, DIO2, DKC1, DKKL1, DLAT, DLG1, DLGAP5, DLX4, DNAJB1, DNAJB2, DNAJC3, DOCK9, DORIP1, DPF2, DPH3, DPP4, DPT, DRD5, DST, DTNA, DUSP14, DUSP18, DUSP6, DUSP9, DUT, DVL2, E2F4, E2F5, EAPP, ECM1, ECPAS, EDA, EDF1, EDIL3, EEF1A1, EFCAB3, EFCAB7, EFNA1, EFNA5, EFNB2, EGR1, EGR2, EIF1AX, EIF3E, EIF3F, EIF4E3, EIF5A, ELF3, ELK4, ELOVL6, EMC8, EMG1, EMP2, ENO1, ENPP7, ENTPD7, EPAS1, EPHA3, EPHA4, EPHB4, EPOP, EPPK1, EPRS1, ERCC1, ERCC5, EREG, ERO1B, ESCO2, ESPL1, ETS2, ETV1, ETV4, EVI2A, EZH2, EZHIP, F11, F13A1, F2, F2RL1, F5, F8, FADD, FAM149B1, FAM3A, FAM53C, FANCL, FAP, FBXO28, FBXO41, FCER1G, FCGR1A, FDFT1, FEM1B, FEM1C, FEN1, FEZ1, FGF1, FGF14, FGL1, FIBP, FIGN, FITM2, FKBP10, FKBP5, FKBP6, FKBP7, FLNA, FN1, FNBP1L, FNTA, FOS, FOXA1, FOXD1, FOXN2, FOXP1, FOXRED1, FPR3, FRA10AC1, FRMD4A, FRZB, FSAF1, FSCN1, FSTL3, FUBP1, FUT7, G0S2, GABRB3, GADD45A, GAL3ST4, GALNT2, GALNT3, GALNT7, GAS7, GATA3, GATAD2A, GATB, GBP5, GBX1, GCAT, GCNT3, GDF11, GDF15, GDF3, GDI2, GEM, GFPT2, GGH, GINM1, GJA1, GJD2, GK, GLA, GLRX, GLUD1, GLUL, GMPS, GNA13, GNAI2, GNAS, GNAT2, GNB1, GNE, GNG12, GNG4, GNG5, GNG7, GNG8, GNGT1, GNL2, GNPDA1, GNPTAB, GNRH2, GNRHR, GOT1, GPC3, GPCPD1, GPM6B, GPR160, GPRASP3, GPX1, GPX2, GRAMD1B, GRB10, GRIA1, GRIA2, GRIK1, GRWD1, GSAP, GSG1, GSK3A, GSTM1, GSTT1, GTF3A, GTF3C4, GYG2, H1-0, H1-6, H2AX, H3C12, H4C1, H4C2, H4C4, HACD1, HACL2, HAPLN4, HAT1, HAUS3, HCN2, HCN4, HDAC2, HEATR1, HEATR3, HEG1, HENMT1, HERC4, HERC6, HES2, HILPDA, HK1, HLA-A, HLA-B, HLA-DPB1, HLA-DRB1, HLX, HMGB1, HMGB2, HMGN1, HMGN3, HMGXB4, HMOX1, HNRNPA0, HNRNPD, HNRNPR, HOMER1, HOXA10, HOXA6, HOXB2, HOXB3, HOXB5, HOXB7, HOXC5, HOXC8, HPD, HPGDS, HPS4, HRH4, HS3ST2, HSD17B2, HSD3B7, HSPA1B, HSPA1L, HSPD1, HTR3B, HTRA2, IAPP, IARS2, ID2, IDH3A, IDI1, IDUA, IFIT5, IFITM3, IFNA13, IGFBP1, IGFBP5, IKZF2, IKZF4, IL10RA, IL11, IL11RA, IL13RA1, IL18R1, IL1RN, IL2RG, IL32, IL6ST, IL7, IMMT, INA, INHBA, INHBB, INSL6, IP6K2, IQGAP1, IQUB, IRF2, IRF6, IRGM, IRS1, ISG15, ISG20, ISLR, ISYNA1, ITGA2, ITGAE, ITGAV, ITGB2, ITGB5, JADE1, JAG1, JAK1, JAK2, JUN, JUNB, KALRN, KANSL1, KAT6B, KATNB1, KCNIP4, KCNN4, KCNQ1, KCNQ5, KCTD5, KDM5B, KIAA0513, KIAA1217, KIAA1549L, KIAA1614, KIF20B, KIF23, KIF2C, KIF5B, KIT, KLC1, KLF1, KLF4, KLRC3, KLRG1, KNTC1, KPNA2, KRT15, KRT17, KRT5, KRT81, LAMA4, LAMB2, LAMB3, LAMTOR5, LAPTM5, LCE3D, LCN2, LCP1, LDB2, LDHA, LDHB, LDLR, LGMN, LHCGR, LHFPL3, LHX9, LIG3, LILRB1, LIMCH1, LIMD2, LIMK2, LIPG, LMNB1, LOXL2, LRATD2, LRFN4, LRIG1, LRP2BP, LRP4, LSAMP, LSM4, LSP1, LSR, LTBP1, LY6E, LYL1, LYZ, MAFK, MAGI2, MAGOH, MAL, MALT1, MAML1, MAN1A1, MAN2A1, MAP2K1, MAP2K5, MAP3K7, MAP4K4, MAP7D2, MAPK1, MAPK11, MAPK3, MAPKAP1, MAPKAPK5, MAPRE2, MARCKS, MASTL, MAT2B, MAZ, MBTPS1, MCCC2, MCM2, MCM4, MCM5, MDM2, MELK, MEST, METTL9, MFAP2, MFAP3L, MGARP, MGLL, MGST3, MIB2, MICALL1, MINDY2, MINK1, MLEC, MLLT3, MLPH, MLST8, MME, MMEL1, MMP2, MNAT1, MNDA, MPHOSPH6, MRPL45, MRPS30, MRTFA, MRTO4, MS4A6A, MSH5, MSLN, MSR1, MSRB3, MT2A, MTA1, MTAP, MTF1, MTHFD1, MTSS1, MUC15, MUC21, MUC7, MVK, MXI1, MYC, MYEF2, MYH11, MYL12A, MYLK, MYO6, MYOF, N4BP2L2, NAA10, NAA20, NABP1, NADSYN1, NAE1, NANOG, NAP1L4, NASP, NAT2, NBL1, NCAM2, NCAPD2, NCAPG, NCAPH, NCBP2, NCOR2, NDN, NDRG1, NDUFA13, NDUFA5, NDUFAB1, NDUFAF2, NDUFB9, NDUFS7, NDUFV2, NECTIN3, NECTIN4, NEIL1, NEK2, NEK4, NELL2, NEUROD4, NFATC1, NFE2L1, NFIA, NFIB, NFYA, NHLH1, NHP2, NIP7, NKAPL, NLN, NLRX1, NME2, NMU, NNT, NOAZFP, NOD2, NOSTRIN, NPL, NPPB, NPR2, NPR3, NQO1, NR0B1, NR1D2, NR2F1, NR5A1, NSDHL, NUAK1, NUDT19, NUP43, NUP54, NUP62, NUP85, NUP88, OAS1, OAZ3, OBSCN, OCIAD2, OGFOD1, OGFOD2, OGFR, OLIG2, ONECUT2, OR10A4, OR10P1, OR4C6, OR52H1, OR56A4, ORC2, OSMR, OSR1, OSTM1, P2RY6, P4HA1, PA2G4, PACS2, PAK5, PALLD, PAN2, PAPOLA, PAPSS1, PARD3, PAX2, PCBP1, PCMT1, PCNX3, PCSK1, PDCD4, PDE1C, PDE4DIP, PDGFA, PDGFB, PDHB, PDIA3, PDK1, PDK4, PDLIM5, PDPK1, PDXK, PEG10, PELI1, PELI2, PF4, PGAM1, PGAP2, PGM1, PHB2, PHGDH, PHIP, PHLDA2, PI4KB, PIGQ, PIK3CB, PIK3R1, PIP5K1B, PIPOX, PLA2G12A, PLA2G2A, PLA2G2D, PLA2G6, PLAAT3, PLAAT4, PLAU, PLCD1, PLCG1, PLD1, PLEKHG4B, PLIN2, PLK1, PLK4, PLN, PLOD2, PLPP3, PLPPR1, PLPPR2, PLPPR4, PLSCR1, PLXNA4, PML, PNMT, PNN, POLA2, POLB, POLR1A, POLR2C, POLR2J3, POLR2K, POLR3K, POM121, POR, POU2F2, PPARG, PPFIA4, PPM1A, PPM1K, PPP1R15B, PPP1R1A, PPP2CB, PPP2R1A, PPP2R5A, PPP2R5B, PPP2R5D, PPP3CA, PPP3CC, PRC1, PRCP, PRDM1, PRDM14, PRDX1, PRDX3, PRELP, PREX1, PRG4, PRKAA2, PRKACG, PRKAR1B, PRKAR2B, PRKCB, PRKCD, PRKCE, PRKCI, PRKCQ, PRMT1, PROK2, PROX1, PRP4K, PRPF38B, PRPF8, PRR4, PRRX1, PRSS1, PRSS23, PRSS41, PSAP, PSD3, PSG2, PSMA1, PSMA6, PSMB5, PSMB9, PSMC3, PSMC4, PSMC6, PSMD12, PSMD14, PSMD4, PSMD7, PSMD9, PSME2, PSMF1, PTER, PTGS1, PTHLH, PTK2B, PTMA, PTP4A1, PTPN13, PTPN6, PTPRF, PTPRN2, PTPRT, PTTG1, PTX3, PVR, PYROXD2, QKI, RAB11FIP5, RAB13, RAB15, RAB26, RAB3IP, RAB6A, RACGAP1, RAD23A, RAD51, RAD51AP1, RAD9A, RAF1, RAMP3, RANBP1, RAPGEF1, RASGRP1, RBFOX3, RBKS, RBM12, RBM12B, RBM47, RBM8A, RBMX, RBP3, RCL1, RCN3, RDH14, RECK, REG1A, RELL1, REPIN1, RER1, RERE, RFC4, RFNG, RFTN1, RGCC, RGL1, RGS10, RGS16, RGS2, RHOA, RHOC, RHOJ, RHOQ, RIC8A, RIMKLB, RIPK1, RIPK4, RIPPLY3, RMI1, RNASE3, RNF11, RNF19B, ROBO1, ROMO1, ROPN1, RPA2, RPA3, RPL11, RPL13A, RPL17, RPL22, RPL32, RPL36A, RPL39, RPL7, RPL8, RPS25, RPS29, RPS4Y1, RPS5, RPS6KA5, RRAD, RRM1, RRP1, RTN2, RUNX2, RXFP4, S100A10, S100B, SAP30L, SAR1A, SATB2, SCARB1, SCN10A, SCN11A, SCN1B, SEC16A, SEC22A, SEC63, SELL, SELPLG, SEMA3C, SEMA3E, SERHL2, SERPINB9, SERPINE1, SERPING1, SET, SF3A1, SFI1, SFPQ, SFTPB, SGK1, SGMS1, SGMS2, SGTB, SH3BP2, SH3BP4, SH3D19, SH3GL2, SHARPIN, SHMT1, SIAH2, SIGLEC5, SKP1, SLAMF6, SLBP, SLC12A7, SLC12A8, SLC12A9, SLC1A2, SLC22A23, SLC22A3, SLC24A1, SLC24A3, SLC25A34, SLC25A36, SLC25A5, SLC26A2, SLC30A4, SLC35E3, SLC40A1, SLC48A1, SLC6A8, SLC71A2, SLC7A5, SLC8A3, SLC9A3, SLCO3A1, SLFN5, SMARCC1, SMARCD3, SMC4, SMIM29, SMTN, SNAI1, SNAP91, SNCA, SNN, SNRPF, SNRPG, SOCS3, SOD2, SOHLH2, SORBS1, SORBS3, SORT1, SOX11, SP1, SPAG5, SPAG9, SPARC, SPC25, SPDL1, SPI1, SPOCK2, SPRR2B, SPRR2E, SPTLC2, SPTLC3, SRD5A2, SREBF2, SRPX, SRSF12, SRSF2, SRSF6, SSH1, SSH3, SSRP1, ST13, ST6GALNAC5, STAT1, STIMATE, STK17B, STK3, STK40, STRADA, STRADB, STS, STX5, SUB1, SUMO1, SUPT16H, SYK, SYN2, SYNGR2, TACSTD2, TAF10, TAL1, TALDO1, TAP2, TARDBP, TAX1BP3, TBC1D16, TBC1D8, TBC1D9, TBPL1, TBX2, TBX3, TBXA2R, TC2N, TCEA1, TCF19, TCF4, TCF7L1, TCF7L2, TDRD1, TEAD4, TES, TFAP2C, TFB2M, TFDP1, TFR2, TGDS, TGFB2, TGFBI, TGM1, THAP6, THBD, TIMP1, TINAGL1, TLCD4, TLK1, TLN1, TLR7, TMEM108, TMEM109, TMEM131L, TMEM179B, TMEM248, TMEM267, TMEM45A, TMEM45B, TMEM51, TMEM97, TMPO, TMSB4X, TMX4, TNFRSF10B, TNFRSF25, TNNI1, TNNI3, TNPO2, TNS4, TOB1, TONSL, TOP2A, TOPORS, TOR3A, TPM2, TPR, TPX2, TRA2A, TRAF4, TRAPPC5, TRAT1, TRIM29, TRIP13, TRIP6, TRNP1, TRPC6, TRPV5, TSPAN5, TTC38, TTK, TTN, TUBA1A, TUBA8, TUBB2A, TUBB4A, TUFM, TUFT1, TULP3, TUT7, TXNIP, TXNRD1, TYW5, UAP1, UBA1, UBE2D1, UBE2E1, UBQLN2, UCN, UGCG, UGDH, UGT1A7, UGT2B17, UGT2B7, UNC119B, UNC93A, UQCC2, UQCRQ, URB1, UROS, USP11, USP13, USP27X, USP4, USP46, USP51, USP54, USP9Y, UTP20, UXS1, VAT1, VAV1, VBP1, VEGFA, VLDLR, VNN1, VPS36, WARS1, WASHC4, WFDC2, WIPI2, WNT1, WNT9A, WSB1, WT1, WTAP, XPO1, XRN1, YIPF4, YWHAB, YWHAH, ZBTB16, ZBTB17, ZBTB7A, ZDHHC3, ZDHHC6, ZEB2, ZGRF1, ZIC4, ZKSCAN3, ZKSCAN5, ZMAT3, ZMIZ2, ZMYND8, ZNF135, ZNF141, ZNF143, ZNF148, ZNF185, ZNF32, ZNF436, ZNF451, ZNF536, ZNF576, ZNF596, ZNF628, ZNF711, ZNF821, ZNRF2, ZPBP, ZSCAN2, ZSCAN32, ZWINT

Column: 1476-4598-12-70-S6.xlsx-c2_all_v3_1_symbols_7ARACNE_FAe-Unnamed_71
Genes (1346): A2M, A4GALT, ABCA1, ABCA5, ABCA8, ABCC5, ABCG4, ABHD14B, ABL1, ABLIM2, ABTB1, ABTB2, ACAD10, ACSL1, ACSM3, ACTB, ACTL6B, ACTR1A, ADAM10, ADAM15, ADAM23, ADAMTS4, ADCY1, ADCY3, ADD1, ADD3, ADGRA2, ADH1C, ADSS1, AFAP1L2, AFG2A, AGPAT2, AGT, AGXT, AHCY, AHNAK, AIMP1, AIMP2, AK2, AKAP12, AKAP9, AKR1C2, AKR1C3, ALAD, ALDH1L2, ALDH2, ALDH3B1, ALDH4A1, ALDH6A1, ALDOA, AMFR, AMIGO2, AMMECR1, AMY1B, ANAPC5, ANKS4B, ANP32A, ANP32E, ANXA2, ANXA4, ANXA7, AP1B1, AP1M2, AP3S1, APBB1, APIP, APOA2, APOB, APOE, APRT, AQP3, ARFIP2, ARG2, ARHGAP22, ARHGAP25, ARHGEF1, ARHGEF11, ARHGEF4, ARHGEF6, ARL4A, ARL6IP1, ARMC3, ARMC8, ARRB1, ARSI, ART3, ASB4, ASB9, ASF1B, ASL, ASNS, ASRGL1, ASS1, ATAD2, ATCAY, ATF4, ATP2B4, ATP5F1D, ATP5PO, ATP6AP1, ATP6V0E1, ATP6V1H, ATRNL1, AURKA, AURKB, AXIN2, B3GNT8, B4GALT2, B4GALT4, BABAM2, BAG2, BARD1, BASP1, BCAN, BCAP31, BCAR1, BCL3, BHMT, BID, BIRC5, BLK, BLVRB, BMERB1, BMP4, BMP7, BRD8, BTK, BTN1A1, BUB1B, BUD31, BYSL, BZW2, C16orf46, C19orf67, C1R, C2orf76, CA12, CA2, CABP1, CACNG4, CACYBP, CALD1, CALML6, CALR, CALU, CAMK1G, CAMK2B, CAMK2N1, CAPN15, CARM1, CASK, CASP4, CASP9, CAV2, CAVIN3, CBLL1, CBR1, CBX4, CBY1, CC2D2A, CCBE1, CCDC102A, CCDC15, CCDC169, CCDC33, CCDC83, CCDC88A, CCDC88C, CCL13, CCL21, CCL5, CCN2, CCNB1, CCND1, CCND2, CCNF, CCNG1, CCNG2, CCT4, CCT6A, CCT8, CD2, CD22, CD248, CD28, CD320, CD37, CD40, CD44, CD83, CD84, CDC20, CDC23, CDC25B, CDC26, CDC27, CDC42, CDC42EP3, CDC7, CDH1, CDH13, CDH16, CDH2, CDK1, CDK17, CDKN1A, CDKN2C, CDYL, CEND1, CENPF, CENPH, CENPK, CENPQ, CENPU, CEP72, CEP76, CERS4, CES2, CFAP206, CFH, CFL2, CFLAR, CFP, CHAF1A, CHEK1, CHI3L1, CHKB, CHPT1, CHRND, CHST11, CHST15, CIART, CIDEC, CILK1, CIRBP, CISH, CLDN1, CLDN23, CLDN7, CLDN8, CLPTM1L, CLU, CNOT4, CNTN1, COL11A2, COL14A1, COL18A1, COL1A2, COL5A2, COL6A1, COLGALT1, CORO1B, CORO7, COTL1, COX5B, COX6B2, COX7A2, COX8A, CP, CPOX, CPQ, CPSF2, CPT1A, CRABP2, CRK, CRYAB, CSF3, CSF3R, CSGALNACT2, CSK, CSNK1A1, CSTF2, CTAG1B, CTBP1, CTNNA1, CTSD, CTSG, CTSL, CTTNBP2NL, CUL1, CUL2, CUX1, CXCL5, CXCR4, CYB5B, CYBA, CYBB, CYLD, CYP19A1, CYP2C8, CYP2R1, CYP3A4, CYP7B1, CYTL1, DAZL, DBP, DCK, DCLK1, DCTPP1, DDT, DDX10, DDX17, DDX28, DDX39B, DDX5, DEFB124, DEK, DENND4A, DESI2, DHFR, DHODH, DHPS, DHX40, DIMT1, DIS3, DKK1, DLG3, DMTN, DNAH5, DNAJA2, DNAJB4, DNAJC2, DNAJC22, DNAL1, DNM3, DNMT1, DNPEP, DOCK2, DOK5, DPY19L1, DPYS, DRAM1, DRAM2, DRD2, DSG1, DSN1, DTL, DTX1, DUS2, DUSP8, DUT, DYNC1LI1, DYNLL1, E2F5, EAF2, ECHDC2, ECI1, ECT2, EFEMP1, EFNA5, EFNB3, EGLN3, EGR1, EGR3, EIF2S1, EIF3G, EIF4G2, EIF5, ELAPOR2, ELF5, ELL2, ELOVL1, ELOVL3, EMB, EMC1, EMCN, EMP3, EMSY, EMX2, ENDOD1, ENO2, ENPP1, ENPP2, ENTPD3, EOMES, EPB41L4B, EPHA2, EPHA4, EPHB6, EPRS1, ERBB4, EREG, ERGIC1, ERP44, ESR1, EVX1, EXOC7, EZH2, F12, F2R, F3, F7, F9, FABP5, FADS3, FAH, FAM111A, FAM162A, FAM171A1, FAM20A, FAM32A, FAM86B2, FANCG, FAR2, FARSB, FBLIM1, FBP1, FBXO21, FBXO4, FBXW4, FCGR2C, FEZ1, FGF1, FGF17, FGF2, FKBP8, FLOT2, FMN2, FN1, FNDC3B, FOXA2, FOXC1, FRAS1, FRMD4A, FRRS1, FRYL, FSTL1, FYCO1, FYN, G6PD, GAA, GABRG2, GABRP, GADD45A, GAK, GAL, GALK1, GALNT5, GAS2L1, GBP6, GBX2, GDAP1L1, GDPD1, GEM, GEMIN7, GJB2, GLG1, GLIPR1, GLOD4, GLP1R, GLT8D2, GMPR2, GNAI1, GNB2, GNB4, GNG10, GNG11, GNG12, GNG5, GNGT2, GNRHR, GOLGA2, GOLGA8A, GOSR1, GPAA1, GPAM, GPC4, GPX4, GRAMD2A, GRB2, GREB1, GRIA3, GRPEL1, GRSF1, GSPT1, GSS, GSTA3, GSTO1, GSTT2, GTF2A1, GTF2H2, GXYLT2, GZMA, GZMB, H2AC16, H2AC25, H2AC6, H2AJ, H2BC12, H3C10, H4C4, H4C5, H4C6, HAND2, HAUS2, HCAR1, HCFC1, HCK, HDAC1, HDAC2, HDAC4, HERPUD1, HEY2, HGS, HHEX, HIF1A, HIPK1, HK2, HLA-B, HLA-DQA1, HLA-E, HMGA2, HMGN4, HMGN5, HNF1B, HNRNPA1, HOMER3, HPRT1, HPSE, HPSE2, HRAS, HS3ST3A1, HS6ST2, HSD11B1, HSD17B1, HSD17B12, HSD3B1, HSF4, HSPA1A, HSPA1B, HSPA4L, HSPA8, HSPB1, HSPH1, HTATIP2, HTATSF1, HYLS1, IAPP, IARS1, ICE2, IDH1, IDH3B, IDO1, IDS, IER5, IFI27, IFI6, IFIT3, IFNA14, IGF1R, IGF2, IGF2R, IGFBP2, IGFBP5, IGFBP7, IKBIP, IKZF2, IL10, IL10RB, IL15RA, IL18R1, IL1B, IL1RAP, IL4R, IL6ST, IL9, ILK, ILRUN, IMMT, IMPA1, INO80D, INPP5E, INPP5K, INS, INSR, IPO5, IQGAP2, IRAG1, IRAK4, IRF1, IRF7, ISG15, ITCH, ITGA1, ITGA6, ITGAL, ITGB3BP, ITGB8, ITLN1, ITPR1, IVL, IVNS1ABP, IYD, JAG1, JAK1, JDP2, JUN, JUND, KBTBD12, KCNJ15, KCNK15, KCNQ1, KDM4B, KDM6B, KERA, KHDC3L, KHNYN, KIF15, KIF1B, KIF20A, KIF20B, KIF22, KIF26A, KIF2A, KL, KLF11, KLF4, KLHL26, KMT2C, KMT5A, KNL1, KNSTRN, KNTC1, KPLCE, KPNA2, KRT13, KRT17, KRT18, KRT2, L1CAM, LAD1, LAMA4, LAMB1, LAMB2, LAMC2, LAMC3, LAMP2, LANCL1, LARGE1, LCE3C, LCP2, LDHA, LEFTY2, LEPR, LFNG, LGALS9, LHPP, LHX6, LIG1, LIN7B, LINGO1, LIPE, LIX1L, LLGL2, LMAN1, LMCD1, LMO4, LOC728392, LOX, LPCAT2, LPCAT3, LPXN, LRFN4, LRIG1, LRRN3, LSP1, LTK, LY6E, LY75, LYN, LYSMD2, MACIR, MACROD2, MAD1L1, MAFB, MAGEA12, MAL2, MAN1C1, MAN2A2, MAP2K1, MAP2K2, MAP3K10, MAP3K11, MAP3K8, MAP4K4, MAP7D1, MAP7D2, MAPK13, MAPK14, MAPK8, MAPK9, MAPKAPK2, MAPKAPK5, MATN2, MATN4, MBD4, MC1R, MCCC1, MCCC2, MDH1, MDK, MED24, MEGF6, MERTK, MEST, MGP, MICALL2, MKNK2, MLLT10, MLPH, MME, MMP1, MN1, MNAT1, MOB3A, MOGAT2, MORC3, MORC4, MORF4L2, MPHOSPH6, MPL, MPP1, MRC1, MRPL13, MRPL36, MRPL43, MRPL58, MRPS12, MRPS18B, MRPS31, MRTO4, MSH2, MSH4, MSL2, MSRB1, MSRB2, MT1F, MT1H, MT1HL1, MTAP, MTERF1, MTHFD1, MTMR6, MTNR1A, MTUS1, MTX3, MVK, MX2, MYH6, MYL3, MYL4, MYLK, MYO5C, MZT1, NAB2, NAE1, NAMPT, NANP, NAP1L1, NASP, NAT1, NAXD, NBN, NCF2, NCOR2, NDN, NDRG2, NDUFA1, NDUFA6, NDUFAF4, NDUFB10, NDUFB8, NDUFS1, NDUFS3, NEFM, NES, NEUROD2, NFATC2, NFIA, NFKBIB, NFYA, NFYB, NFYC, NGEF, NHSL1, NIPSNAP2, NKAIN3, NMD3, NME1, NME4, NMI, NMT2, NNMT, NNT, NOL7, NOLC1, NOTCH2, NOX1, NPEPL1, NPFF, NPTX1, NR1I2, NR2E3, NR2F1, NRAS, NRIP1, NSUN7, NT5C1B, NTN1, NUDC, NUDT1, NUDT15, NUDT2, NUF2, NUP188, NUP205, NUP93, NUP98, OAF, OASL, OCA2, OCRL, OLAH, OLFM1, OLIG3, OR10AD1, OR56A1, OR5B3, OR5D14, ORMDL2, OS9, OSMR, OVOL2, OXLD1, P3H1, PA2G4, PAFAH1B1, PAFAH1B3, PAFAH2, PAGR1, PAICS, PAK1, PAK2, PANK3, PAOX, PAPSS2, PARM1, PARP15, PAWR, PAX2, PAX9, PBX2, PC, PCCB, PCDH17, PCDHGB6, PCDHGC4, PCK2, PCOLCE, PCYT2, PDE4D, PDE8B, PDGFA, PDGFD, PDPK1, PDX1, PDZD11, PDZK1IP1, PECAM1, PELI1, PELO, PEX13, PFKL, PFN1, PFN2, PGF, PGK1, PGS1, PHF8, PHYH, PI15, PI3, PI4KA, PIAS2, PIAS4, PIK3C3, PIK3CA, PIK3CG, PIK3R1, PIK3R2, PIK3R4, PIMREG, PIPOX, PITPNM2, PIWIL1, PJA2, PKD2, PKP2, PLA2G10, PLA2G4D, PLCB1, PLCG2, PLD2, PLEKHB1, PLG, PLK1, PLK4, PLOD2, PLPP1, PLSCR1, PM20D2, PMAIP1, PMEPA1, PNKP, PNN, PNP, POLD4, POLK, POLR1A, POLR2J, POLR2L, PPIA, PPM1B, PPM1F, PPP1CC, PPP1R11, PPP2CA, PPP2R1A, PPP2R5C, PPP4R4, PRCP, PRDM1, PRDX1, PRKAA1, PRKAG2, PRKAR1A, PRKAR2A, PRKCE, PRKCG, PRKD3, PRMT1, PRNP, PRPF6, PRRX1, PRSS2, PRSS23, PRSS27, PRSS8, PSAT1, PSMA1, PSMA7, PSMB1, PSMB6, PSMC5, PSMD1, PSMD10, PSMD13, PSMD6, PSMD8, PSME1, PSPH, PTAFR, PTCH1, PTEN, PTGES, PTK2B, PTN, PTPN22, PTPRCAP, PTPRN2, PTPRS, PTTG1, PWP2, PXDN, PXMP2, PYCR1, PYGL, QPCT, QRFP, RAB11B, RAB11FIP1, RAB20, RAB31, RABGAP1L, RAC1, RAC3, RAD21, RAD51D, RAF1, RAI14, RALBP1, RALGAPA2, RAP1A, RAP2A, RAPGEF4, RARG, RASA1, RASGEF1B, RB1, RB1CC1, RBBP7, RBIS, RBM22, RBM8A, RBSN, RBX1, RCAN1, RCC1, RCE1, RECK, REEP6, REG1B, RFC3, RGS1, RGS2, RGS5, RIBC2, RIF1, RIOK3, RIPK2, RIT1, RMI1, RMND5A, RNASE1, RNF149, RNF4, RNF43, ROS1, RPA3, RPL10, RPL12, RPL13A, RPL17, RPL18, RPL27, RPL28, RPL34, RPL36AL, RPL38, RPL41, RPL7A, RPL7L1, RPL9, RPLP0, RPRM, RPS27A, RPS3, RPS5, RPS6KA4, RRAS, RRBP1, RRP9, RTL6, RTL9, RTN3, RTRAF, RUFY2, RUVBL1, RYK, S100A11, S100A8, S100B, SAA1, SALL2, SAMD5, SAT1, SAYSD1, SCGB1D1, SCN1B, SCP2, SDHA, SEBOX, SEC14L1, SECISBP2L, SELENOP, SELENOW, SELPLG, SEMA3F, SERF2, SERPING1, SERPINH1, SESN3, SESTD1, SETDB1, SFN, SFXN3, SGCE, SGK1, SH3BP5, SH3GLB1, SHB, SHCBP1, SIAH2, SIGIRR, SIN3A, SKIL, SLC13A2, SLC15A2, SLC16A1, SLC16A3, SLC16A4, SLC18A1, SLC1A3, SLC1A5, SLC22A2, SLC29A1, SLC2A4, SLC2A4RG, SLC30A1, SLC30A6, SLC31A1, SLC31A2, SLC34A1, SLC35A5, SLC35E3, SLC3A2, SLC44A3, SLC4A7, SLC67A1, SLC9A1, SLC9A5, SLC9D1, SLCO1B3, SLCO2A1, SLCO4A1, SLIT2, SLK, SLPI, SMAD3, SMAD6, SMARCAD1, SMC4, SMIM19, SMOX, SMPD1, SMS, SMURF2, SNAI2, SNAP47, SNAPC4, SNRPG, SNX24, SNX3, SNX33, SOCS3, SOD2, SOS1, SOX6, SPAG1, SPAG6, SPAG9, SPECC1L, SPG11, SPIC, SPINK2, SPRY2, SPTBN1, SREBF1, SREBF2, SRGN, SRPK2, SSRP1, ST14, ST18, ST3GAL6, ST6GAL1, ST6GALNAC3, STAM, STAP2, STAT4, STAU2, STBD1, STC1, STC2, STEAP4, STIM1, STK17A, STK17B, STK32B, SUGT1, SUPV3L1, SV2A, SWAP70, SYNJ2BP, SYT17, TAC1, TACC1, TAF11, TAF13, TAF1A, TAF5L, TANK, TAOK1, TAP1, TBATA, TBCE, TBPL1, TCF12, TCF19, TCP1, TDP1, TENM4, TERF1, TEX30, TGFA, TGOLN2, TGS1, THBS1, TIMELESS, TIMM10, TIMM10B, TIMP2, TIMP4, TIPIN, TK1, TLCD4, TLE3, TLE4, TLL2, TMBIM6, TMEM131L, TMEM158, TMEM178A, TMEM181, TMEM230, TMEM25, TMEM44, TMEM45A, TMEM45B, TMEM50A, TMOD1, TMPO, TNFAIP8, TNFRSF11B, TNFRSF17, TNFRSF1B, TNFSF10, TNFSF9, TNNI2, TOMM40, TOP1, TOP2A, TP53INP1, TP53INP2, TP73, TPCN2, TPM1, TPM4, TPR, TRAF4, TRAF6, TRAK2, TRIM2, TRIM21, TRIM24, TRIM28, TRIM37, TRIM9, TRIP6, TRIT1, TRPC4, TRPM3, TSC22D3, TSHB, TSN, TSPAN12, TSPAN2, TSPAN33, TTC14, TTC39A, TTL, TTYH1, TUBGCP4, TUSC2, TWIST2, TXN, TYMP, TYMS, TYRP1, UAP1, UBA3, UBA52, UBE2B, UBE2C, UBE2I, UBE2L6, UBE2NL, UBQLN2, UBQLN4, UBXN1, UBXN11, UBXN7, UCK1, UGT2B15, UGT2B4, UGT8, ULK2, UNG, UPP1, UQCR11, UQCRHL, VARS1, VDR, VEGFA, VEGFC, VIM, VIPR1, VKORC1, VOPP1, WBP11, WDFY2, WDR62, WDR73, WEE1, WIPF2, WIPI1, WNT10A, WNT16, WNT5A, WNT9B, WWP2, XDH, XPOT, XRCC5, YEATS2, ZAN, ZBTB17, ZBTB24, ZBTB8A, ZCCHC24, ZCCHC8, ZDHHC9, ZFP57, ZKSCAN1, ZMAT3, ZMYND11, ZMYND8, ZNF169, ZNF235, ZNF248, ZNF569, ZNF773, ZNF804A, ZNF888, ZWINT, ZZEF1

Column: 1476-4598-12-70-S6.xlsx-c2_all_v3_1_symbols_7ARACNE_FAe-Unnamed_72
Genes (1322): AADAT, AASDHPPT, ABCB1, ABCB10, ABCB9, ABCG1, ABCG2, ABRAXAS2, ACADM, ACADVL, ACAP2, ACBD5, ACER2, ACO1, ACOT6, ACOX1, ACP5, ACSL5, ACTA1, ACTA2, ACTB, ACTN2, ADA, ADAM17, ADAM32, ADAMTS5, ADARB1, ADCY7, ADCY9, ADCYAP1, ADH1C, ADRA2A, ADRB2, AFM, AFP, AGTR1, AIFM2, AIM2, AK4, AKAP13, AKR1C3, AKT1S1, ALCAM, ALDH1B1, ALDH2, ALDH3B2, ALG8, ALX1, ALYREF, AMACR, AMY1A, AMY1C, ANAPC1, ANAPC11, ANAPC13, ANKRD11, ANKRD6, ANKS3, ANKZF1, ANTXR1, ANXA1, AP3D1, APBB3, APLP2, APOA5, APOBEC3B, APOC1, APP, APPL2, AQP1, AQP7, ARFGAP3, ARFRP1, ARGLU1, ARHGAP33, ARHGEF11, ARL4A, ARL4D, ARL6IP5, ARLN, ARMC8, ARMCX5, ARPC5, ARRB1, ARSA, ARSD, ASAP1, ASAP2, ASB2, ASCC3, ASS1, ASTN2, ATE1, ATF4, ATG101, ATG12, ATG14, ATG2A, ATG5, ATM, ATOX1, ATP5F1A, ATP5F1E, ATP5PD, ATP5PO, ATP6V0C, ATP6V0E2, ATXN3, ATXN7L1, AURKA, AUTS2, AXIN1, B4GALNT3, B4GALT1, B4GALT6, BAG1, BAIAP2, BAK1, BARD1, BATF, BBLN, BBX, BCAS1, BCL2L1, BCL2L12, BCL2L15, BCL6, BDKRB2, BET1L, BEX1, BGN, BIK, BIN1, BIN2, BIRC3, BLCAP, BMF, BMP1, BMP7, BMPR2, BPGM, BRD7, BRD9, BRINP3, BTG1, BTG2, BYSL, C19orf67, C1GALT1, C21orf58, C3orf49, C4BPA, C9orf152, CA10, CACNA1D, CACNB3, CACUL1, CALM3, CALML4, CAMK1, CAMK2D, CAMKV, CAPN1, CAPN5, CASP8AP2, CBX5, CCAR1, CCDC137, CCDC54, CCDC85B, CCDC85C, CCDC92, CCN1, CCNA1, CCNA2, CCNB1IP1, CCNB3, CCND2, CCNG1, CCNH, CCNO, CCR2, CCR7, CCSER2, CD14, CD2, CD22, CD36, CD38, CD4, CD44, CD59, CD72, CD84, CD9, CDC14A, CDC20, CDC25A, CDC42EP3, CDC42SE2, CDCA3, CDCA7, CDH1, CDH2, CDH3, CDK1, CDK17, CDK2AP1, CDK6, CDKN2B, CDKN3, CEBPB, CEBPD, CEBPZ, CELF6, CEMIP2, CENPA, CENPF, CENPK, CENPT, CEP192, CEP70, CFAP70, CFD, CFHR5, CFLAR, CGA, CHCHD10, CHD4, CHD9, CHEK1, CHEK2, CHI3L1, CHMP4B, CHST15, CHURC1, CIT, CITED1, CKS2, CLASRP, CLCF1, CLDN3, CLDN4, CLDN6, CLDN8, CLEC2B, CLU, CMC2, CNKSR3, CNNM4, COA1, COL10A1, COL11A1, COL15A1, COL1A2, COL4A4, COL5A2, COL7A1, COPS5, COQ9, COX4I2, COX6C, COX7A2, COXFA4L2, CP, CPSF1, CPT2, CRAT, CRBN, CRIP1, CRIP2, CRK, CRLF1, CRYGD, CSHL1, CSPG4, CSTF2, CTDSPL, CTHRC1, CTNNA1, CTPS2, CTTN, CUL4B, CUL5, CUTC, CWF19L1, CXCL1, CXCL11, CXCL12, CYP21A2, CYP24A1, CYP2B6, CYP2E1, CYP2R1, CYP3A5, CYP4F2, CYP51A1, CYSTM1, CYTH1, CYTH4, DAAM1, DAB2, DAPK1, DAZAP1, DAZAP2, DBNL, DCBLD2, DCLRE1A, DCXR, DDI1, DDR1, DDX1, DDX3X, DDX49, DDX60, DEFB125, DELE1, DENND4C, DEPDC1B, DGAT1, DHRS12, DHRS7, DIAPH1, DKK2, DKK3, DLAT, DLGAP3, DLST, DNAJB2, DNAJB9, DNAJC21, DNAJC3, DNM1, DOCK4, DOK5, DPF3, DPM1, DST, DSTN, DTL, DTX1, DUSP12, DUSP14, DUT, DYNLL2, DYNLT1, DYSF, DZIP1, E2F5, E2F8, EBF3, ECM1, EEF2, EFEMP1, EGR1, EHD3, EID1, EIF2B1, EIF3H, EIF3M, EIF5, ELF4, ELF5, ELK3, ELMO1, ELMOD2, ELOA, EMC6, EMID1, EML4, EMP3, ENDOD1, ENO1, EPHA1, EPHX2, EPN2, ERAP1, ERBB2, ERCC1, ERO1B, ESAM, ESRRB, ETFBKMT, ETS1, EXOSC3, F10, F2RL1, F8, FABP4, FABP5, FAM110B, FAM131C, FAM149A, FAM149B1, FAM153A, FAM47C, FAM91A1, FANCI, FBP1, FBXO45, FBXO9, FCER1A, FCN1, FERMT2, FGB, FGD1, FGF13, FGF16, FGF19, FGFR1OP2, FGL2, FGR, FKBP5, FLNA, FLNC, FLVCR2, FN1, FOXC1, FOXD2, FOXF2, FOXK2, FOXP1, FRMD4A, FSHR, FSTL1, FUBP3, FUCA1, FXN, FXYD3, FZD5, FZR1, GAB2, GABPA, GABRG3, GADD45G, GALNT6, GAN, GAPDH, GAPDHS, GAST, GATB, GDA, GDI2, GDNF, GEM, GFOD1, GFUS, GGH, GIMAP4, GIMAP5, GINS2, GJA1, GJB2, GJB3, GK5, GLB1, GLG1, GLIPR1, GLRA2, GLUL, GMDS, GMEB1, GMPS, GNAI3, GNB3, GNB4, GNG11, GNG13, GNG7, GNGT1, GNPAT, GNRH1, GOT2, GPNMB, GPR19, GPR4, GPR65, GPS1, GPX3, GRAMD1C, GRHPR, GRIA2, GRIA4, GRIK1, GRIK2, GRM3, GSN, GSTA1, GSTA4, GSTM1, GSTO1, GTF2B, H1-0, H2AC4, H2AX, H2AZ2, H2BC11, H3C2, H3C4, H4C12, H4C13, H4C6, H4C9, HADH, HBEGF, HBP1, HCAR2, HCK, HCST, HDAC2, HEATR6, HECA, HERC2, HERPUD1, HEY1, HGD, HGFAC, HIVEP2, HLA-C, HLA-DQA1, HLA-DRB1, HLA-G, HMCN1, HMGB3, HMGCS1, HMGCS2, HNMT, HNRNPH2, HNRNPM, HNRNPU, HOXA1, HOXA4, HOXA7, HOXC8, HPN, HS3ST1, HSD17B11, HSD17B4, HSF1, HSF4, HSP90AA1, HSPA1A, HSPA2, HSPA9, HSPB1, HSPD1, ICAM1, ICMT, ID1, IDH2, IER3, IFFO1, IFI27, IFI44L, IFI6, IFNA16, IFT80, IGF2BP1, IGF2BP3, IGFBP1, IGFBP2, IGFBP3, IGFBP4, IKBIP, IKBKB, IKBKE, IL12B, IL1A, IL1R1, IL1R2, IL6, IL6ST, IL7, IL7R, INHA, INHBA, INHBE, INPP4B, INPP5A, IPPK, IQGAP2, IREB2, IRF2, IRGM, IRX3, ISLR, ITGA2B, ITGA5, ITGAE, ITGB1, ITM2B, JAG1, JAK3, JMJD6, JPT1, JRKL, JUN, KCNK4, KCNQ2, KCNU1, KDELR3, KDR, KIAA0232, KIF11, KIF1C, KIF20A, KIF26B, KIF3C, KIF4A, KLF3, KLF4, KLF5, KLHDC2, KLHL18, KLK3, KLRC4, KMO, KMT5B, KPNA2, KPNB1, KRT18, KRT33B, KRT81, KRTAP5-2, KTN1, KYNU, LAMC2, LAPTM4B, LAPTM5, LARP6, LAX1, LBR, LDB1, LDHA, LDHB, LDHC, LDLR, LDLRAD4, LEFTY1, LEFTY2, LFNG, LGALS4, LGALS9, LHFPL6, LIFR, LIG4, LIMA1, LIMS3, LMAN1, LMO7, LPIN1, LPL, LPP, LRR1, LTC4S, LTK, LYN, LYPD3, LYPLA1, LYZ, MAB21L4, MADCAM1, MAFF, MAGEA1, MAK16, MALL, MANEA, MAP2K1, MAP2K2, MAP3K13, MAP3K14, MAP3K2, MAPK1, MAPK10, MAPK11, MAPK12, MAPT, MARCHF6, MARCO, MARVELD2, MAT2A, MATK, MAZ, MB21D2, MBIP, MBTPS1, MC2R, MCAM, MCL1, MCM3, MCM4, MDK, MDM2, MED24, MEF2D, MELK, MERTK, MET, METTL3, MFN1, MFSD11, MGST1, MIIP, MKI67, MKRN1, MLF1, MLH3, MLKL, MLLT6, MMP14, MMP19, MMP25, MNT, MOV10, MRC1, MRPL19, MRPL35, MRPL4, MRPS33, MSH5, MSL3, MSLN, MT1A, MT1E, MT1X, MTARC1, MTFR1L, MTG2, MTHFD2, MTOR, MTPAP, MUC20, MX1, MX2, MYBL1, MYC, MYCN, MYH10, MYH14, MYL4, MYL9, MYLK, MYNN, MYO1E, MYT1, N4BP2L1, N4BP2L2, NAA20, NAA38, NAA40, NAAA, NABP1, NAMPT, NAT1, NCBP2, NCKAP1, NCLN, NDEL1, NDRG4, NDUFA11, NDUFAB1, NDUFB2, NDUFC1, NEDD1, NEFL, NELL2, NF2, NFATC1, NFIL3, NFKB2, NFYA, NFYB, NGDN, NID2, NINL, NKAIN3, NLRP1, NLRP4, NME2, NNAT, NOD2, NOL10, NOP16, NPAT, NPHP1, NPHS2, NPIPB3, NPM1, NPM3, NPTX1, NR2F2, NR3C1, NR6A1, NRG1, NRTN, NSD3, NT5DC2, NT5DC3, NTNG1, NUCLEOLIN, NUDT4, NXT2, OAS2, OAT, OGDH, OLR1, OMP, OPN3, OR10A7, OR10H2, OR10P1, OR5L1, OR7D2, ORC6, OSBPL1A, OSGEPL1, OSR2, OTP, OVOL3, OXA1L, P2RX3, P2RX4, PADI2, PAH, PAIP1, PANK2, PAPPA, PAPSS1, PAPSS2, PAQR6, PARN, PARP1, PARP8, PBDC1, PBX1, PBX3, PCDH11X, PCDHA7, PCK1, PCSK5, PCTP, PDE1A, PDE2A, PDGFB, PDGFD, PDGFRA, PDHA1, PDK4, PDLIM1, PDLIM3, PDLIM5, PDLIM7, PDZD8, PECR, PEX1, PFKP, PFN2, PGK2, PGM2, PGS1, PHC2, PI4K2A, PIAS4, PIGH, PIK3C2A, PIK3CB, PIK3CD, PIK3CG, PIK3R1, PIK3R2, PIMREG, PIPOX, PISD, PKMYT1, PKP1, PLA2G12A, PLA2G7, PLA2R1, PLAAT2, PLAC8, PLCE1, PLGRKT, PLPP3, PMAIP1, PMPCB, PMS1, PNPLA2, POLB, POLR1B, POLR1H, POLR2A, POLR3B, POSTN, POU2AF1, PPDPF, PPFIA1, PPFIA2, PPIC, PPIL4, PPM1E, PPP1CA, PPP1CC, PPP1R12A, PPP1R13B, PPP1R14A, PPP1R14B, PPP1R14D, PPP1R1A, PPP1R27, PPP2R5D, PPP6R3, PRDX4, PRIM2, PRKAA1, PRKAA2, PRKAB1, PRKACA, PRKAG3, PRKAR2B, PRKCD, PRKCG, PRKCH, PRKDC, PRKX, PRMT2IP, PRPF8, PRR11, PRR3, PRX, PSCA, PSD3, PSMB1, PSMB7, PSMC6, PSMD11, PSMD13, PSMD2, PSMD6, PSMD9, PSME1, PSME2, PSMG2, PSPC1, PTCD1, PTGS2, PTK7, PTN, PTP4A3, PTPN5, PTPN6, PTPRB, PTPRC, PUF60, PYGB, PYGM, QPRT, RAB13, RAB15, RAB17, RAB31, RABGAP1L, RABGGTA, RAC1, RAI14, RALA, RALYL, RANGAP1, RAP1B, RAPGEF4, RAPGEF5, RARA, RARS1, RASGEF1B, RASGEF1C, RB1, RBM39, RBP4, RDH11, RFC3, RGS10, RGS14, RGS18, RGS8, RIMKLB, RIN2, RIOK1, RIPK2, RLF, RNASE1, RNASEH2A, RND3, RNF125, RNF150, RNPEP, RNPS1, ROCK2, RPAP1, RPE, RPL13, RPL18A, RPL19, RPL3, RPL35A, RPL36A, RPL37, RPLP0, RPLP1, RPP25L, RPS26, RPS27, RPS3A, RPS6, RPS6KA5, RPS6KB1, RPS6KB2, RRAS2, RRM2, RRS1, RSPO1, RSPO3, RTN4, RTRAF, RUNX1T1, RUVBL1, RXRB, RYR1, S100A10, S100A11, S100A2, S100A7, SACS, SAMD12, SAP30, SAPCD1, SAR1A, SART1, SASH1, SATB1, SATB2, SBDS, SCAF11, SCAPER, SCARF2, SCML1, SCYL3, SEBOX, SEC13, SEC23B, SEC62, SEC63, SEL1L, SEMA4D, SEMA6A, SERPINA3, SERPINB7, SERPINE1, SERPINF1, SERPINF2, SF3B3, SFN, SGK1, SH2B3, SH3RF1, SHC1, SHCBP1, SHLD2, SHMT1, SHMT2, SHOX, SKAP1, SKIC2, SKIC8, SLBP, SLC12A1, SLC16A1, SLC16A3, SLC16A9, SLC1A1, SLC22A23, SLC22A4, SLC22A7, SLC25A10, SLC25A19, SLC25A36, SLC25A51, SLC27A6, SLC29A1, SLC2A1, SLC37A4, SLC38A10, SLC39A5, SLC39A6, SLC44A5, SLC45A1, SLC4A1, SLC6A2, SLC6A7, SLC6A9, SLC7A14, SLC7A5, SLCO2A1, SLCO4C1, SLPI, SMAD4, SMAD6, SMC1A, SNAPC3, SNAPC4, SNRK, SNRPD1, SNTB2, SNW1, SNX24, SNX3, SOAT1, SOCS1, SOCS5, SORBS2, SORL1, SP110, SPAG5, SPARC, SPAST, SPCS1, SPHK1, SPINDOC, SPINT2, SPTA1, SPTAN1, SQLE, SREBF2, SRM, SRPX2, SRRM1, SRSF5, SSBP1, SSBP2, SSH1, ST3GAL6, ST7, ST8SIA4, STAM2, STAT4, STAT5A, STC2, STIP1, STK17B, STK38, STMN1, STMN3, STRADA, STX16, SUCLG2, SULF2, SUPT20H, SUPT4H1, SV2B, SYK, SYNCRIP, SYNPO2, SYT6, SYTL2, SYVN1, TAC1, TAF12, TAF9, TAPBP, TASL, TBC1D1, TBCCD1, TCAF1, TCF21, TCF7L1, TESC, TESK1, TESPA1, TEX30, TFDP2, TFRC, TGFB2, TGFBR3, TGIF1, TGIF2, TGM2, TGOLN2, THAP12, THEM4, THSD4, TIAM1, TK1, TLE1, TLE2, TLL2, TLN1, TLR1, TLR7, TMED2, TMEM176B, TMEM185B, TMEM204, TMPO, TMPRSS4, TMSB4X, TMT1A, TNFAIP6, TNFSF14, TNNT2, TNPO2, TOB2, TP53, TP53INP1, TP73, TPP2, TPR, TPST1, TPX2, TRAM2, TRAT1, TRIB1, TRIM22, TRIM36, TRIM38, TRIM44, TRIO, TRIP11, TRIP13, TRNT1, TRO, TRPC3, TRPS1, TRPV2, TRPV6, TSC22D1, TSG101, TSLIG3A, TSPAN13, TSR3, TUBA1B, TUBA4A, TUBA8, TUBB, TUBG1, TULP4, TXN, TXNIP, TYMS, TYR, U2SURP, UAP1L1, UBA52, UBAP2L, UBE2D2, UBE2G1, UBE2N, UBE2S, UBE2V1, UBE2W, UBLCP1, UBQLN2, UBR1, UGCG, UGGT1, UGT2B17, UNG, UNKL, UPF2, UROD, USE1, USP22, UTF1, UTP18, VAV3, VCAM1, VEGFA, VGLL3, VIM, VKORC1L1, VMP1, VPREB1, VPS28, VPS36, VTI1B, VTN, VWA1, VWF, WASHC4, WDHD1, WDR41, WDR45, WNT11, WNT9B, WRN, WT1, WTAP, WWC1, XK, XPO7, XRCC5, YAF2, YBX3, YPEL4, ZBTB17, ZC3H12C, ZCCHC14, ZDHHC11, ZEB2, ZFP36, ZFP36L1, ZMAT3, ZMYND8, ZNF212, ZNF292, ZNF304, ZNF326, ZNF362, ZNF431, ZNF513, ZNF595, ZPR1, ZSCAN18, ZWILCH, ZYX
